Paper: PMC8319154
Source: Rummagene, which extracts columns of genes from supplementary tables. Genes are given as human symbols even where the study used another organism, and not in the table's order.

Column: 41398_2021_1529_MOESM1_ESM.docx-5-Gene_symbol
Caption: overall, as listed in Table 1. Demographic and samples characteristics are presented in Table **S1**  Supplementary Materials
Genes (11): DCC, L3MBTL2, LRFN5, NEGR1, OLFM4, RAB27B, RBFOX1, RSRC1, SLC30A9, SORCS3, TCF4

Column: 41398_2021_1529_MOESM1_ESM.docx-9-Gene_symbol
Caption: overall, as listed in Table 1. Demographic and samples characteristics are presented in Table **S1**  Supplementary Materials
Genes (9): PSMB10, PSMB5, PSMC2, PSMC3IP, PSMC4, PSMD13, PSMD5, PSME3, PSME3IP1
